Paper: PMC3544465
Gene lists read by software from the paper's tables and supplementary files (Rummagene). Names were converted to human gene symbols, whatever the organism studied; row order is not kept.

Column: cam40001-0295.nxml--Symbol
Caption: the most highly upregulated (fourfold) gene in nisin-treated HNSCC cells compared with untreated controls (**Table 1**)  Gene microarray table illustrating fold change in gene expression of HNSCC cells treated with nisin compared with untreated controlsCHAC1PDE4CLGALS1S100PSTC2PILRAARCPYGMRAB3ATEX14SDPRPLA2G12BITGAMSESN2PRR3CYP2B6LAMA4NR4A2ZNF34TNFSF11ZBTB24ARHGAP11BALS2TRSPAP1MARS2FSTSETXPARGKCTD1PPANZNF718MED13CCNT2
Genes (33): ALS2, ARC, ARHGAP11B, CAVIN2, CCNT2, CHAC1, CYP2B6, FST, ITGAM, KCTD1, LAMA4, LGALS1, MARS2, MED13, NR4A2, PARG, PDE4C, PILRA, PLA2G12B, PPAN, PRR3, PYGM, RAB3A, S100P, SESN2, SETX, STC2, TEX14, TNFSF11, TRNAU1AP, ZBTB24, ZNF34, ZNF718
